Paper: PMC6704057
Gene lists read by software from the paper's tables and supplementary files (Rummagene). Names were converted to human gene symbols, whatever the organism studied; row order is not kept.

Column: 41467_2019_11781_MOESM5_ESM.xlsx-Transfac_and_jaspar_pwms_enrich-Unnamed_4
Caption: likely candidate to regulate LTP-induced gene expression followed by members of the CREB family (ATF**2**)  Supplementary Data 2
Genes (10): FOXL1 ATF2 RELB ARNT RELA TEAD2 NFE2 SREBF2 ATF4 WT1
